Paper: PMC4324439 (part 5 of 5)
Source: Rummagene, which extracts columns of genes from supplementary tables. Genes are given as human symbols even where the study used another organism, and not in the table's order.

Column: pr501005v_si_005.xlsx-HERC2_Fragment_3_Exp3_protein-Unnamed_1
Caption: pr501005v_si_005.xlsx
Genes (204): H2BC12, KRT5, RUVBL2, RPS17, RPL27, ATP1A1, TRIM21, HNRNPA2B1, DNAJA1, LMNA, PSMD11, PSMB2, STAU1, HSPA1L, RPL24, PSMC5, RPL37A, RPL4, EEF1B2, KRT14, HNRNPU, NPM1, PSMD7, PSMC4, DDB1, PSMB3, FASN, HSPA4, TTN, PSMD14, TUBB4B, PSMD4, DARS1, RPL9, SUGT1, RPS23, HSPA1A, HNRNPC, IGF2BP1, GTF2I, RPL19, HSPA5, RPAP3, DNAJC10, CACYBP, DNAAF10, YWHAZ, DHX9, KRT8, UXT, KRT10, EMD, TRAP1, PSMA2, RPS6, BAG4, RPS2, RPA1, SLC25A3, RPL15, DSP, HNRNPD, COPG1, PSMD13, PRDX3, RPL12, COPZ1, HNRNPH3, RPL7A, RPLP2, FTL, CKAP4, PSMB4, PSMC3, QPCT, PSMB7, COPB1, ASPH, H1-4, RPL10, PSMA5, HNRNPA0, ECH1, GAPDH, DDX39A, RPS24, RCN2, RPS3, RPS13, RPS8, KARS1, COPE, HSPH1, QDPR, PSMD6, SLC25A11, PSMC1, ILF2, LTF, LARS1, SKP1, ARCN1, RUVBL1, TMEM165, RPL6, TRIM28, TUBA1C, DNAJB11, IARS1, RPLP1, MEA1, SLC25A5, RPS4X, SLC25A4, RPS3A, HNRNPUL1, HSPA9, COPA, YBX1, EPRS1, CDSN, SEC13, COPG2, ATP5F1B, LMNB1, TUBA1B, PRKDC, PPP2CB, SSBP1, IRS4, RPL13, RPL5, SNRNP70, HSP90AA1, PSMD3, RPSA, KRT9, KRT2, PSMD8, NUCLEOLIN, TFG, C1QBP, NSUN2, HSP90AB1, RPL3, COPB2, PSMA1, RPL31, PSMD12, ILF3, PSMB1, RPL18, HSPA4L, PSMA7, LGALS3BP, PLOD1, PFDN2, HNRNPF, HNRNPA3, ATP5F1A, RARS1, PSMD1, FKBP5, DDX20, CAD, RPL23, SEC16A, EIF4A1, CLTC, POLR2E, PSMA4, TUBB, HNRNPM, HACD3, FLG2, TNRC6B, PSMD2, TSLIG3A, HNRNPK, HERC2, RPA2, PSMB6, RPL14, PSMB5, RPL8, CANX, DSG1, KRT1, YBX3, AIMP2, SSB, RPA3, RPL21, HNRNPA1, HSPA8, LANCL1, PSMA6, FTH1, RPLP0, SDHA, PSMC2, FUS, CALM1, PABPC1

Column: pr501005v_si_005.xlsx-HERC2_Fragment_3_Exp3_peptide-Unnamed_11
Caption: pr501005v_si_005.xlsx
Genes (204): RPL3, PSMA1, HERC2, RPS17, PSMC2, PSMC4, TSLIG3A, SUGT1, RPS3A, PFDN2, IARS1, RPL13, HNRNPK, SSBP1, HSPA9, ECH1, EMD, PSMB5, PSMC3, RPS24, HNRNPM, SLC25A5, RPL18, RPL14, TRIM21, H2BC12, PSMD13, HACD3, RARS1, HNRNPA0, RPS3, TRIM28, RPL21, COPB2, COPZ1, NPM1, KRT8, AIMP2, RPL24, HNRNPF, DARS1, CDSN, PSMD3, UXT, DNAJA1, COPG2, TUBA1B, RPSA, HNRNPA2B1, HNRNPH3, RPL27, RPL37A, TRAP1, IGF2BP1, RPLP0, KRT2, PPP2CB, RPS4X, CACYBP, KRT14, COPE, LMNA, PSMD6, LARS1, PSMD14, PSMA6, PSMC5, SLC25A3, ATP5F1B, SKP1, FASN, QDPR, DNAJB11, PRDX3, CLTC, NSUN2, HNRNPUL1, RPA3, HNRNPC, HNRNPA3, POLR2E, DNAAF10, RPS2, HSPA4L, HSPA4, RPL8, PSMD8, COPA, RPS6, TFG, TTN, RUVBL1, RPL5, MEA1, LGALS3BP, DHX9, YWHAZ, H1-4, DDX20, PABPC1, ILF3, HSP90AA1, RPL12, YBX3, PSMB4, HNRNPA1, CALM1, COPG1, RPLP1, STAU1, LTF, IRS4, HSPA5, PSMD1, RPA2, PLOD1, HSPA1A, RPL10, PSMB3, ATP1A1, ATP5F1A, SEC16A, HSPA1L, RUVBL2, PSMD12, ARCN1, HSPA8, PSMB1, PSMA5, HAT1, RPL7A, CKAP4, FKBP5, EEF1B2, ASPH, DDX39A, HNRNPD, PSMD4, FUS, DSG1, TMEM165, EIF4A1, SNRNP70, RPL15, FTL, PSMD2, PRKDC, RPA1, PSMC1, RPL19, PSMB2, SEC13, QPCT, DDB1, RPL9, BAG4, TUBB, RPS13, PSMB7, KRT10, DSP, RPL23, TUBA1C, PSMA2, RPLP2, SLC25A11, RPL4, KRT5, YBX1, HSPH1, SSB, GTF2I, RPS23, ILF2, NUCLEOLIN, C1QBP, GAPDH, CANX, EPRS1, RPS8, DNAJC10, RPL6, SDHA, RCN2, HSP90AB1, KRT1, FLG2, RPAP3, COPB1, KRT9, KARS1, PSMA7, PSMD11, RPL31, PSMA4, SLC25A4, FTH1, LANCL1, HNRNPU, PSMB6, PSMD7, TNRC6B, LMNB1, CAD

Column: pr501005v_si_007.xlsx-HERC2_Fragment_5_protein-Unnamed_1
Caption: pr501005v_si_007.xlsx
Genes (340): UBR4, EPPK1, DNAJB11, UPF1, CHCHD4, PRRC2B, SCARB1, PRMT1, HSP90AB1, EIF3B, DST, UBB, KRT14, WDR48, KIF5B, YBX1, DCD, PLOD1, MRPL37, PCMT1, MACF1, PSMB3, YWHAZ, SSBP1, CBX3, SEC23B, DNAJA2, SMARCC2, SUGT1, HNRNPR, PSMB1, NFKB1, SCN1A, ELP1, PSMC5, PCBP1, PSMB2, SNRPE, SEC24C, EEF1G, SLC25A13, MAGED2, AIFM1, HSPA8, RTCB, DNAJC7, MYOC, GCN1, CDC37, PSMA5, HSPA6, BAG2, AHCY, KRT72, LRRIQ1, ZNRD2, PGM3, ATP2A2, GAPDH, HUWE1, RPL18, MTR, GNAI1, RPL10, TIMM23, RPL17, CAD, CLTA, HSP90AA1, MTMR3, HSPA4L, PSMC6, ECD, TNRC6B, EIF3M, RPS28, ELAPOR2, BAG4, PSMA1, KRT16, EPHA7, EIF3L, QPCT, SNRPD3, FDFT1, NEK11, SDHB, ANGEL1, CCDC47, PRKDC, PSMD7, CLTC, PSMD2, CCT2, CFL1, EIF3A, PHKA2, EIF3D, PSMB6, CNNM4, RBBP4, PSMA6, SENP3, HSPD1, EIF3E, LGALS3BP, HECTD1, PHKB, PSMA4, NPM1, RPS6, DDX5, PHKG2, KRT8, PDE6C, EEF2, VCP, PSMD13, AGL, SEH1L, HNRNPM, PSMB7, HNRNPH3, SPTBN1, RPL11, PRDX4, TCP1, HNRNPA3, HNRNPD, HNRNPU, ESYT2, EIF3F, RPS4X, DNAJA1, CCT5, C1QBP, COPB1, HNRNPUL1, USH2A, ATP5F1B, CTNNB1, RPLP2, EIF3G, SEC31A, PPP6R3, PSMD11, DYNC1H1, WAPL, RBM39, EIF4A1, NUCLEOLIN, PABPC1, EIF3K, CAMSAP1, YPEL5, CCT8, YAE1, SKP1, ZSCAN32, HERC2, PSMA3, DDB1, SDHA, CAND1, RPL3, TTN, SERBP1, MTMR2, PSMC3, PGRMC1, MYO6, IMMT, RPS27, RPS3, DSP, ANXA2, DSG1, RPL38, SNRPB, TUBB6, EMD, PSMC4, GFPT1, TNRC6C, MRPS21, ACTB, CDK4, RCN2, HSPA4, PRSS3, PRPF8, RUVBL1, PRKAR2A, P4HB, PSMD6, SLC1A3, PSMD4, PSMD14, KRT1, PSMD8, SRPRB, TUBB4B, GGT7, PSMB5, TUBA1B, HNRNPH1, NAP1L1, LARS1, RPS18, EIF3C, NME1, EIF3H, RPA1, STRAP, KRT9, CARM1, PSMA2, HNRNPK, BSG, HNRNPA1, IGF2R, FASN, PSMA7, PFDN2, WDR59, STUB1, HSPA1A, USP48, SLC3A2, ATP1A1, ATP2B1, BIRC6, CCDC91, CTTN, TUBA4B, RPS20, TRAP1, TFG, PSMC2, PCBD1, LBR, TIMM50, EEF1B2, CANX, HSPA2, HSPH1, PPIL4, HSPA5, G3BP1, TRMT112, RNMT, EFTUD2, LSM12, PHKA1, PSMD12, SEC16A, LTV1, PTK7, HLA-B, PRDX1, CDKN2A, CTNNA1, CALM1, USP9Y, PSMC1, FLNA, PPP2R1A, PPP2R2A, ALDH16A1, EWSR1, HSPA9, WDR24, PSMD3, TAF15, EPCAM, PPP2CB, DYNC1LI1, COPS4, TUBB, DPF2, TUFM, SLC22A1, MID1IP1, EIF4G1, IRS4, FUS, HMGCL, IGF2BP1, SNX2, SEC23A, SNRNP70, RPL23, ATP5F1A, SPAG9, KRT10, SNRPD1, NR3C1, CNP, GCC2, HSPA1L, DDX3X, DDX1, DDX6, SF3B3, UCHL5, HACD3, TUBB2A, PSMD1, RPLP0, RPS2, UQCRC2, EIF3I, SLC25A3, EEF1A1, RPSA, KHSRP, SMU1, MON2, TRIM28, UGGT1, DLST, SNRPC, ENPP1, SLC25A5, MYH9, OCRL, GTF3C4, PSMB4, H1-4, MIOS, RPS8, KPNA2, HNRNPL, PIP, HNRNPAB, KRT2, TIMM13, HNRNPA2B1, CUL4A, LTO1

Column: pr501005v_si_007.xlsx-HERC2_Fragment_5_peptide-Unnamed_11
Caption: pr501005v_si_007.xlsx
Genes (354): DST, HUWE1, PHKA2, C1QBP, UCHL5, HSPA6, EIF3C, SNRPD3, KRT75, HNRNPH1, DDX3X, GCN1, SNRPC, SLC1A3, KIF5C, PSMA1, RPLP2, TCP1, TUBB2A, PSMC2, LTV1, HSPA8, OCRL, TUBAL3, HNRNPM, STUB1, HSPA4L, PRSS3, P4HB, UBB, SPAG9, PSMD8, TNRC6C, RPLP0, CLTA, HSPA5, GAPDH, RPS8, RNMT, EIF3B, SENP3, RPA1, MID1IP1, GCC2, TUFM, MYO6, PSMB7, BIRC6, YAE1, NME1, PSMB2, DNAJA1, HSPA1A, PRDX4, SMARCC2, SNX2, ATP2B1, KRT8, YBX1, SRPRB, EEF1A1, VCP, EFTUD2, HNRNPR, SEC23A, CARM1, MTMR3, IMMT, PSMC6, USH2A, RPS2, YWHAZ, HMGCL, ALDH16A1, RBBP4, UBR4, PSMB4, KRT10, TRIM28, USP48, PHKG2, PCBP3, HSP90AA1, SNRNP70, NFKB1, EEF2, SNRPB, HNRNPAB, RCN2, SNRPD1, NR3C1, G3BP1, SSBP1, IRS4, ZNRD2, ACTB, PPP6R3, SERBP1, GFPT1, PGRMC1, POTEF, LBR, PPP2CB, CCDC91, HACD3, EPHA7, KRT9, PCBP1, PRPF8, TUBB6, RPL38, UPF1, NAP1L1, PSMB1, EIF3G, DNAJC7, EIF3A, CAMSAP1, BSG, DSG1, WDR59, EEF1G, ELP1, PRRC2B, TUBA4B, TRMT112, SLC22A1, EPPK1, PGM3, AIFM1, NPM1, CCT5, KRT6B, KRT14, STRAP, CFL1, CNP, GTF3C4, AHCY, CTNNA1, BAG4, PRKAR2A, MRPL37, HERC2, SLC25A13, PRMT1, SCARB1, KRT1, PSMC3, LRRIQ1, HNRNPH3, PIP, RPL17, PCBD1, PRDX1, PSMA7, SCN1A, HNRNPL, COPB1, SLC25A3, WDR48, CCT2, PSMA3, DDX6, SLC25A5, DDB1, RUVBL1, FLNA, WAPL, EIF4A3, UQCRC2, PSMD4, PSMB5, GGT7, HSPA1L, WDR24, RPSA, CHCHD3, DYNC1LI1, PSMD2, CANX, TAF15, SEC24C, PSMD11, TUBB, AGL, FDFT1, PABPC1, LARS1, BAG2, TIMM50, RPS6, RPS28, CTTN, HLA-B, CAD, PSMD1, DPF2, RPS4X, EIF3D, CLTCL1, SEC16A, PSMD12, RPL18, RPL23, NEK11, PSMD6, TNRC6B, HSPA4, EIF3K, MACF1, RPL11, ENPP1, MTMR2, SNRPE, SDHA, EIF3I, PRDX2, SPTBN1, EIF4A1, PSMC5, SEC23B, PLOD1, CDK4, CCDC47, COPS4, LTO1, TIMM23, CUL4A, LSM12, PSMA2, UGGT1, RPS20, EPCAM, FUS, DNAJA2, GNAI1, HNRNPU, ESYT2, CBX1, HNRNPK, DSP, FASN, TFG, ATP5F1A, DLST, HNRNPA2B1, EMD, HSP90AB1, ANGEL1, PSMD3, EEF1B2, CDC37, RPS18, MAGED2, MTR, DDX1, PSMA5, PSMC4, EIF3F, SDHB, EIF3E, EIF4G1, IGF2R, SEC31A, RPS27, PCMT1, HSPA2, KPNA2, DYNC1H1, TUBA1B, HSPA9, HSPD1, ATP1A1, RBM39, CALM1, ATP5F1B, YPEL5, SF3B3, PSMC1, CLTC, RPL3, IGF2BP1, TTN, PSMA6, EIF3L, MYH9, RTCB, PFDN2, SLC3A2, ECD, MYOC, PPP2R2A, ELAPOR2, KHSRP, PSMB3, RPL10, DNAJB11, KRT72, DCD, DDX5, EIF3H, ZSCAN32, PSMD13, EIF3M, PSMD14, MON2, NUCLEOLIN, CBX3, PHKB, USP9Y, CHCHD4, HECTD1, PHKA1, KRT2, CAND1, KIF5B, PSMA4, HNRNPUL1, HSPH1, HNRNPD, TRAP1, TUBB4B, CDKN2A, ANXA2, PDE6C, CNNM4, PSMD7, SEH1L, ATP2A1, TIMM13, FLNB, CCT8, ATP2A2, PTK7, QPCT, PRKDC, CTNNB1, MIOS, HNRNPA1, HNRNPA3, MRPS21, PPIL4, PPP2R1A, SMU1, SKP1, RPS3, KRT16, EWSR1, H1-4, LGALS3BP, SUGT1, PSMB6, HNRNPDL

Column: pr501005v_si_001.xlsx-HERC2_Fragment_6_protein-Unnamed_1
Caption: pr501005v_si_001.xlsx
Genes (754): DDX17, ZNF45, DNAJA1, PRMT5, HNRNPH3, KIF5B, PGRMC1, CPVL, PPP2R2A, PSMA6, PSMC5, ARCN1, RPL19, PEX1, EMD, PTPMT1, CAD, HSPD1, PFDN6, RPL15, SNRNP200, DNAJC10, SLC25A3, CCAR2, EIF3I, TTN, FTSJ3, NUP133, PUM1, CCT3, PRPF8, VWA8, STRAP, CAND2, YBX1, LAS1L, CIAO2B, HSPA1L, DDX6, COIL, MYO9B, RHBDD2, SF3B6, WDCP, AHCY, RRM2, RECQL4, RPL23, HAUS2, PRSS3, PDHA1, RPS5, ACBD3, PPP2R1A, ALDH18A1, HNRNPK, TRA2B, PCBP1, MYL6B, PFAS, NOP56, HNRNPD, DNA2, TELO2, DDX20, TUBA1C, ACLY, HAT1, MAP1B, SMC1A, HPS6, NUCLEOLIN, POLR2C, PPM1G, AKAP8, MAT2A, KRT72, ZNF318, GLA, PRKAG1, IGF2BP1, TMEM165, ABCB6, LBR, CDC45, DYNLT1, ELAC2, NDUFS2, PFKP, RPL7A, IPO4, WDR5, PIK3R3, ELAPOR2, PFDN2, KPNA1, KIF3A, RTRAF, CCT5, SSR1, ALDH1B1, PSMD12, SLC25A13, HNRNPU, PRKDC, RBM39, STUB1, SEC22B, TUBB, ABR, TUBB2B, RANBP2, SF3B2, NTPCR, AKAP9, HERC2, SPTLC2, KIAA1217, HEATR1, RSBN1, TMX3, MLLT11, ANKRD52, POLR2H, MEN1, TCAF1, HJURP, TFAM, SUGT1, TUT4, RPL7, SCAMP3, RPL18, KIF7, P4HA1, SLIRP, COQ8A, EPPK1, HSPA5, EIF3B, YWHAH, LRPPRC, RFC4, NFATC3, RPL29, HLA-C, WAPL, NAP1L1, HDAC2, TIMM23, FAF2, GPATCH3, PSMB6, PRR14L, AGO1, RPS21, SYNCRIP, AIFM1, DSC3, PPP1CC, ZNG1F, XRN2, UBA1, PSMC2, PUS1, WDR11, RHOT2, TTC7B, CDC25C, RPS15, RPS16, EIF3L, MTHFD2, NCAPH2, RNMT, OSBPL6, SEC23B, GFM1, SNX2, SLC2A1, RPL17, G3BP1, FLNA, NUP205, FXR2, CANX, CSE1L, LSM12, RPS4X, LGALS3BP, QPCT, NUP107, NOL9, TCP1, MYBBP1A, TSG101, EPB41L5, ZNF254, RPSA, PFDN1, CCT7, RNH1, ELOC, UBAP2L, ESPL1, SPG11, SDHA, PLK1, TMEM33, NUB1, RO60, SSR4, GRWD1, TCEAL4, GALK1, FUS, CTPS1, MAP7D3, SLC25A18, RPS18, SCFD1, MCCC2, BAG4, PSMC4, TUBB6, KDM5C, CDKN2A, RUVBL2, CFL1, CHUK, XIRP2, TUBB2A, DLD, POLD2, TIMM17B, SFXN4, DNAJA2, SKIC3, TUBB4B, IARS2, VBP1, CCDC47, POLR1C, PPM1B, SARS2, POLRMT, FDFT1, SQSTM1, RPLP2, RPL8, COPB2, SMC2, PSMA2, DDX1, SLC25A12, RAP2C, CDC20, GALC, PSMA1, SEC31A, CCT4, NSUN2, RIC8A, HACD3, TIA1, VSX1, ATP5F1B, FKBP8, RRBP1, CAPRIN1, STK25, TUBB1, SLC27A4, ATP5MK, PCMT1, STK11IP, DSP, LRP2, WDR62, AAMP, KIF23, RPS3, SPAG9, SLC16A1, PCSK6, MYCBP2, TECR, RPL11, SHROOM1, AASS, RIF1, TIMM50, DNAJB6, PSMA7, LDHB, GPAT4, MYO5B, LRRC34, NAA10, IPO8, TIAL1, UGGT1, TNIP1, KEAP1, ELP1, FARSA, SLC25A6, LSM14A, VPS16, NUP188, HAUS5, TOX4, ACAT2, VDAC3, UNC80, RPL13, ATP5F1C, DCAF7, SLC25A5, BSG, UBR5, CALU, SNX9, KRT6B, PNPLA6, INVS, SDHB, RPS6, SENP1, DCD, RPL12, RTCB, YTHDC2, TBC1D15, ITPKC, HSPA6, MEIOC, PDIA6, NEURL4, SEC23A, RPS17, RPL30, PCBP2, RPS9, MAGED2, RPL27, RBFOX2, SMARCA5, TSR2, SNRPC, AGPAT1, HEATR6, RPLP1, RPS8, CDKAL1, DNAJB11, ADAR, SEH1L, NFKB1, EPB41L3, PPP6R3, SLC38A10, GTF3C4, PTOV1, ATP5F1A, COPB1, RCN2, ATXN2L, CCT8, KBTBD6, HNRNPM, KRT1, IQSEC1, TUBA4B, SEC24C, HM13, XRN1, LRRC1, PSMC3, USP15, RPS10, NFS1, MRPL28, DDX5, AIP, MATR3, MSI2, TIMM13, DYNC1H1, KRT16, RAB3GAP1, TTC31, MKI67, TRIM27, IRS4, TRAP1, APEH, PLOD1, TNRC6B, HSPA4, SPECC1L, KPNA2, SMARCA4, TRADD, FANCA, QSOX2, CKB, RPL10, ATP5MF, EWSR1, SKP1, PSMC1, TUBA1B, ATXN10, PDHB, RANBP9, HNRNPUL2, APMAP, CAND1, PHKA1, MRPL37, PDCD2, IPO9, MRPL20, VDAC2, HNRNPA1, TXN, RPS23, CPT1A, PTDSS1, PRAF2, KRT8, PCBD1, UBE3C, DNAJB12, ATP2A2, EIF3G, ACTL6A, RPL38, HAX1, ATP1B1, ANKRD17, YTHDF2, FLII, RPL3, WDR6, RNGTT, NCAPG, HNRNPA2B1, MYO5A, POLR2A, RPL35, KIDINS220, GART, TMPO, SFXN2, TUBB3, RADX, EIF3D, VCP, MRM3, ERP44, CALM1, PSMB2, DSTN, VPS13A, RARS1, ARAF, FAR1, RPS14, ATP1A1, SLC25A21, RPL24, MGAT2, FASTKD5, NEU1, HNRNPA3, HNRNPH1, ZBTB5, MTCL2, YME1L1, PSMD3, DNAJA3, POLR2B, RPL5, PHF2, GTF3C3, RPL21, FMR1, RPL27A, YWHAE, GTF3C1, GTF3C5, ACADSB, HUWE1, RAN, FXR1, RUVBL1, URGCP, MDN1, KRT14, TRMT2A, PPP2CB, ME2, PRDX2, ECD, AFG2B, PFDN4, SON, HSP90AA1, EEF1B2, TUBA1A, PTPN3, SSBP1, CCT6A, PKM, HSPA4L, GFPT1, IRAK1, SAMHD1, AFG3L2, UBE2O, KHSRP, DDX3X, NUP93, CLDN12, TARDBP, DDB1, PRDX1, RPL13A, ARNT, SNRPE, RBM14, HNRNPDL, DHX15, ANAPC7, MTHFD1, IARS1, FASN, CSDE1, TXLNG, SF3B3, CHCHD4, PLEKHA5, SCO2, RPS27, POLDIP2, ETFA, EPHA7, ARF4, SLC1A3, PABPC1, FANCI, RPS2, RPS27L, ASPM, AGO2, PRKAR1A, GNA12, ASCC3, PSMD14, YWHAZ, EEF2, NOL6, SRM, PRKAR1B, TYSND1, RPN2, RNF31, SLC25A1, TRMT10C, SORT1, PJA2, DDX50, EEF1A1, BAG2, P4HB, HNRNPUL1, XPOT, VIM, EIF3H, STK4, SEC16A, GNB1, NCAPD2, ARMC10, ENPP1, KRT10, RAG1, GCN1, RER1, EPRS1, XPO5, PHB2, HSPH1, NUP155, TARS2, LENG8, PML, PSMB4, RRP1B, RBBP7, PRDX4, KLC2, CCT2, GNL3L, GPN3, MEA1, MYO6, SNRPB, DHX9, HNRNPL, ACP1, HADHA, NONO, RPS13, LCP1, USP11, MCM3, CLTC, MYO1B, HSPA1A, SMARCE1, RPS3A, AGK, ZFR, ALDH3A2, PCNA, TUBGCP2, NCAPG2, CTSB, LOX, GNAI3, IFT122, MSH6, TAF15, PKN3, TNRC6C, KRT2, KDM1A, CEP170, H1-4, EEF1G, XRCC5, ATP4A, HSPA2, LEMD3, CDIPT, CNP, ATAD3A, SELENOO, TAP2, NOP58, UQCC5, HNRNPF, CAPZB, SSX2IP, SAMD4B, DHRS7B, NHLRC2, SEC24B, ARID1A, MCM7, PIAS1, RPLP0, NCDN, IQGAP1, RACK1, IMMT, TUFM, DNAH1, RPL14, TARBP1, FBXL12, PSMD13, SLC25A11, SAMD11, XPO1, ID4, USP9X, RPL4, VARS1, HSPA8, GAPVD1, ZMYM4, LRRC7, COXFA4, AKAP8L, RPL6, EIF3M, HSPA9, PHB1, MLF2, RFC2, HSP90AB1, AP2B1, CDC42EP1, PFDN5, DENND4A, CBX2, YWHAQ, LARP4B, SNRNP70, TASOR, UBB, RPN1, AURKB, SNX6, SENP3, EIF3A, ATP5PB, EIF3F, DPM1, MOCS3, POLN, MRPL44, KIF18B, RPS24, PASK, POLD1, RPS26, CUL4A, C1QBP, EIF3C, SRPRB, JPH1, EFTUD2, DNAAF5, DARS1, KRT9, NUDC, FIP1L1, TRIP13, CKAP4, TRIM28, UQCRC2, RAF1, GTPBP1, POLR2I, UMOD, DYNLRB1, NCSTN, RPS15A, EXD2, EXOC2, NUP214, N4BP2, RPS20, LARS1, MRPS21, ACSL4, TFG, ACTB, CPSF1

Column: pr501005v_si_001.xlsx-HERC2_Fragment_6_peptide-Unnamed_11
Caption: pr501005v_si_001.xlsx
Genes (778): FBXL12, SYNCRIP, YME1L1, MTHFD1, FIP1L1, MAGED2, TFAM, ERP44, FLII, ATP5PB, WDR5, KRT14, GNL3L, CCT2, PDIA6, FARSA, SARS2, DDB1, SON, SMARCA4, MRPL20, RPL8, PRKAG1, ARAF, POLR2B, RPS8, DHRS7B, YWHAE, ATXN2L, PSMC4, DSTN, DYNLT1, EPRS1, ARF4, FANCA, USP9X, PPP2CB, NUP93, MRPS21, EEF2, SENP3, EIF3B, TARBP1, UBE3C, PSMB6, POTEF, DNAJC10, ACTL6B, UMOD, TTN, RHBDD2, KIF18B, GAPVD1, POLRMT, RPS18, HAUS5, MYO5A, BAG2, PCBP1, ZNF254, UQCRC2, PRKAR1A, HNRNPA1, RPS6, EIF3L, CDC42EP1, NONO, PSMC5, LRRC1, PFKP, SMARCA5, CANX, TRIP13, DNAAF5, IFT122, IRAK1, RPSA, RFC4, KIF5B, ZNG1F, TSG101, RPL7, ATP5F1B, SNX6, PRPF8, POLR2A, ARNT, TCAF1, IPO9, TRIM28, STK25, JPH1, CALM1, CCDC47, CTSB, GTF3C3, PDHB, DDX3X, POLR2C, ZNF318, TECR, NOL9, RPL27A, ZFR, ATP4A, TTC31, BSG, COQ8A, KIF3A, EEF1G, TBC1D15, RNF31, CCT4, UBE2O, RPL11, PFAS, SLC25A12, EPB41L3, KIAA1217, HAUS2, MLF2, ABCB6, HNRNPK, CAND2, HNRNPUL1, TUBAL3, GALC, POLN, HSP90AA1, PRKDC, TAP2, TUBA1C, HSPA6, TMPO, KHSRP, CLTC, AHCY, HEATR6, DDX6, YTHDC2, KRT72, SEC16A, STUB1, HNRNPA3, COIL, NEURL4, AGO2, COPB2, RACK1, RPL12, ATP1B1, PPP6R3, RPL18, TUBB2B, CCT6A, NUDC, MAP1B, SLIRP, TOX4, HNRNPU, SLC2A1, HNRNPL, HNRNPR, SSR1, TNRC6C, RPS27L, GNB1, PKN3, VBP1, SLC25A11, NFKB1, PTOV1, RNH1, WDCP, RPS3, EIF3D, YWHAQ, TRMT10C, PCNA, RPS27, LOX, ACTB, UGGT1, HADHA, HNRNPH3, XIRP2, PLOD1, EXOC2, RPL38, NOP58, SSX2IP, DCD, SLC25A3, EPB41L5, LSM12, DSP, EFTUD2, IPO4, SEC22B, ANAPC7, FAR1, TUT4, RUVBL1, GPN3, ATP5F1A, ALDH1B1, NUCLEOLIN, EIF3G, SLC27A4, EEF1A1, IQSEC1, RFC2, RPLP2, CBX2, SLC1A3, CIAO2B, UBB, DNAH1, HSPH1, AASS, PCSK6, ABR, SMARCE1, HLA-A, HSPA5, KEAP1, VWA8, EIF3A, HSPA8, SLC38A10, UQCC5, PCBP3, NUP205, LRP2, SPG11, ETFA, SNRPE, MEN1, PHF2, HSPA1A, SNX9, RPL23, CKAP4, RADX, ACLY, EEF1B2, MLLT11, GFPT1, FUS, STK11IP, TUBGCP2, LEMD3, TMX3, GTF3C5, HNRNPA2B1, GTF3C1, MDN1, FXR2, ATAD3B, RNMT, INVS, KIF23, YWHAH, MYBBP1A, FMR1, RPL5, AKAP8L, PEX1, MRM3, NAA10, CHCHD4, SEC24B, ALDH18A1, PFDN4, ARMC10, SEC23B, ATAD3C, ACP1, HNRNPD, SAMHD1, QSOX2, CAND1, KRT1, IARS1, UNC80, CSE1L, TXLNG, HNRNPM, KLC2, RPLP1, RARS1, SNRNP200, SRM, HNRNPF, CHUK, TIMM13, G3BP1, GART, PRAF2, GTF3C4, SPTLC2, SEC23A, NUP188, SCAMP3, KPNA2, MYO5B, WDR62, TXN, SORT1, ATP5MK, FTSJ3, APMAP, KIF5C, SAMD11, PSMA1, ELOC, SDHB, TNRC6B, ACBD3, SLC25A21, PCBP2, H1-4, PJA2, PSMB4, SLC25A6, PPP2R2A, MOCS3, KRT6B, SMC2, SAMD4B, POLR1C, TUBB6, KRT9, CAPRIN1, HAX1, SPECC1L, MAP7D3, TUBB2A, ATP5F1C, RBBP7, FLNA, NCDN, EIF3M, RPL30, TUFM, MATR3, ESPL1, AKAP8, YBX1, RPL13, RPS4X, IRS4, DYNC1H1, TTC7B, PGRMC1, RPS9, PSMD14, RPN2, MTHFD2, MRPL44, USP15, USP11, HUWE1, PIAS1, KRT10, TMEM33, PPM1B, NUB1, IGF2BP3, TFG, RPL3, LCP1, HSP90AB1, SEH1L, VDAC2, CCT5, HPS6, SF3B3, RTRAF, ELP1, SF3B6, SF3B2, TIA1, ATXN10, TRIM27, FASN, TIAL1, NFATC3, SSR4, COPB1, PUM1, RECQL4, HSPD1, ADAR, CPSF1, FKBP8, RBM39, GNA12, URGCP, EMD, RBM14, SHROOM1, PTPN3, DSC3, ACAT2, AFG2B, PRR14L, NCAPG, UBAP2L, DCAF7, RPS3A, DHX9, SPAG9, PFDN2, ATP1A1, RPL7A, VARS1, TCP1, RPS21, POLDIP2, PPP2R1A, SKP1, EIF3F, SENP1, EXD2, PCMT1, RAB3GAP1, CCT7, YTHDF2, IQGAP1, MRPL28, RHOT2, HNRNPDL, PIK3R3, DNAJB12, SUGT1, AGPAT1, XRN2, POLD1, SMARCA2, MSH6, LGALS3BP, AP2B1, MCCC2, TRAP1, XRCC5, PLEKHA5, NOL6, GFM1, SEC31A, MRPL37, PHB1, XPOT, NEU1, TUBB, XPO1, DDX20, RAG1, FAF2, RPS14, DDX1, AURKB, RPS17, NCAPH2, PABPC1, TUBB1, USP9Y, RPL24, HM13, UBR5, VDAC3, SNRPB, PPM1G, ASCC3, RPL35, CDC20, SQSTM1, DNAJB6, CDC45, CDKAL1, PRDX2, LBR, PUS1, RAP2C, PSMA6, RPL17, NUP133, OSBPL6, KPNA5, ZBTB5, SCRIB, RPL14, ME2, TCEAL4, PSMA2, RO60, DYNLRB1, TUBB3, TNIP1, RPS26, ACSL4, AKAP9, YBX3, CTPS1, HLA-B, SELENOO, TRMT2A, NUP107, PSMC3, RER1, CFL1, QPCT, DLD, HERC2, MYL6B, RPL29, MCM7, CAD, RAN, PSMD3, RPL13A, LRPPRC, DDX5, MAT2A, ENPP1, CCT8, IPO8, RPS2, KDM5C, COXFA4, SLC25A4, WDR6, RPL27, WAPL, HSPA2, PML, SCFD1, APEH, POLR2H, TARDBP, CPT1A, RPL15, KRT8, RPS13, PKM, FANCI, ALDH3A2, DHX15, MEA1, MEIOC, ACADSB, CDKN2A, RPL10, GALK1, SLC25A5, ECD, ANKRD52, CCT3, TRA2B, DNAJB11, HNRNPUL2, PDHA1, PRDX1, TYSND1, HSPA9, RPS15A, DARS1, EPPK1, ITPKC, STK4, MSI2, KIF7, IGF2BP1, SLC25A18, PTDSS1, RPS23, SSBP1, RPL4, XPO5, GRWD1, XRN1, CEP170, ATP2A1, SNRPC, CLDN12, NSUN2, NDUFS2, CNP, ARID1A, ZMYM4, DENND4A, RCN2, TIMM23, NAP1L1, GPATCH3, SRPRB, HSPA4L, SFXN2, SFXN4, LARP4B, DNA2, CPVL, KDM1A, STRAP, MYCBP2, ATP5MF, RPS24, RPL6, RPS15, MCM3, VSX1, RRBP1, LSM14A, RIF1, PLK1, NFS1, PFDN5, DNAJA1, MGAT2, GCN1, BAG4, HEATR1, PSMC1, TARS2, ACTL6A, DDX50, PCBD1, EIF3H, RPL19, DNAJA2, SEC24C, RPS5, FASTKD5, MYO1B, LRRC7, CKB, LDHB, EIF3C, PSMD13, LARS1, SDHA, ATAD3A, RBFOX2, P4HA1, VCP, TAF15, RPS16, HAT1, PHB2, PHKA1, ELAPOR2, PSMA7, NCAPD2, KRT2, RRM2, MTCL2, VPS13A, UBA1, RTCB, SLC25A1, DDX17, KPNA1, GTPBP1, CSDE1, PPP1CC, TUBB4B, CUL4A, KBTBD6, HLA-C, PRSS3, RANBP2, C1QBP, EPHA7, LRRC34, P4HB, PDCD2, PASK, NUP155, VIM, DPM1, EIF3I, LENG8, RIC8A, POLD2, CDC25C, PSMC2, N4BP2, RANBP9, SNRNP70, ZNF45, ATP2A2, TIMM17B, CLTCL1, RNGTT, RSBN1, KRT75, POLR2I, TUBA1B, AIP, FDFT1, NTPCR, RRP1B, ELAC2, NCSTN, RPS20, IMMT, ID4, SMC1A, KRT16, GNAI3, PRKAR1B, HDAC2, HJURP, SLC16A1, TMEM165, KIDINS220, SKIC3, PRMT5, TELO2, RPN1, EWSR1, PSMB2, IARS2, TRADD, PRDX4, TSR2, VPS16, GLA, FXR1, TUBA3C, HSPA4, YWHAZ, ASPM, TIMM50, HSPA1L, PSMD12, SNX2, GPAT4, CDIPT, PFDN1, DNAJA3, AGO1, CALU, ARCN1, WDR11, AIFM1, MYO9B, HNRNPH1, PFDN6, RPLP0, MKI67, RAF1, LAS1L, MYO6, SLC25A13, RPS10, SIMC1, TASOR, CAPZB, SCO2, RBBP4, PNPLA6, NUP214, AFG3L2, ANKRD17, RUVBL2, CCAR2, RPL21, HACD3, KRT6A, NOP56, NCAPG2, PTPMT1, NHLRC2, AAMP, RPS4Y1, TUBA4B, AGK
